Paper: PMC12445041 (part 1 of 2)
Source: Rummagene, which extracts columns of genes from supplementary tables. Genes are given as human symbols even where the study used another organism, and not in the table's order.

Column: 13059_2025_3737_MOESM1_ESM.xlsx-Table_S1-Unnamed_5; 13059_2025_3737_MOESM1_ESM.xlsx-Table_S3-Unnamed_4
Genes (453): RAMP2, LNX1, TANC1, VPS37A, CYFIP2, ELL, TBC1D28, TGFBR2, AHCYL1, MED13, SMARCA1, BECN1, CPS1, SLC25A24, RBBP4, CD163L1, ABTB3, KCNMB3, MANF, CDK17, PCBD2, EXOC6, APOBEC3C, NBEAL1, PPP3CA, G3BP2, RANBP9, F8, CRY2, DENND5B, ASPNAT, DUOX1, F9, LIF, ATP5PF, CREBBP, F2, PPP2R1A, ZDHHC13, FEZ1, NAA10, LSM14B, GSDMD, ZNF34, ERO1B, PXDNL, ATP6V1E1, SAMD4A, NCK2, MPC1, SBF1, CTPS2, ANXA1, CAV1, EPHA3, IPO5, BATF3, TBC1D1, COPS7A, COQ10B, ZAP70, RPRD1B, COX4I2, NUMBL, FOSL1, NDE1, CEACAM1, SOS2, CKAP5, VPS26B, CDK7, GPR183, XYLT2, ZNF146, CHM, LIN28A, NMT1, CAVIN1, KIAA0319, PTPN21, MMD, CDK8, UQCRC1, RIMKLB, GDF15, FKBP9, SKA1, CTSZ, TAP1, ALDOC, SNRPD3, CAPN2, ULK2, VMP1, LRFN1, PLEK2, PLXDC2, NBEA, SIN3B, STX17, TMEM120B, TTC7A, USP13, TPST2, TIMP2, SPTLC2, FAM50B, IRF6, CCND3, NCBP2, RNF38, LGALS9, NRBP1, TIMM23B, GLIS3, EIF3L, EFR3B, F3, ATP6V1B1, IPO8, TOMM22, LATS1, UAP1, SIK2, RNF144B, HASPIN, GALNT2, CDC50A, XDH, SAFB2, DDX39A, OSMR, TOP2B, LARP1B, PSMB8, S100A6, HMG20B, RUNX1, LIMK1, CDC34, MT2A, ESRP2, GABPB1, GPSM2, CNOT6, STRIP2, FLNC, GBX2, NAA15, CLIP4, NR5A1, ZNF284, MED12L, ARPC5L, ZMIZ1, LONP1, PRPF8, FKBP4, RECK, CAND1, RRM1, ALAS1, TCERG1, BUB3, FOXK2, ACACB, CYP26C1, GTF3C1, FNIP2, MACF1, DYNLRB1, PPP2CB, IMPDH1, RNF40, AXL, ATP6V1D, LMBR1, FANCM, PACS1, PLCG1, GMPR2, COPG2, AP1G1, BCAP31, MED31, NHLRC1, F5, HEATR5B, ADSS2, CDK5R2, RPL3, DUSP10, TLN2, MBP, RSBN1, PCDH1, XRCC4, SAP30, RHOBTB2, HNRNPF, GOLT1B, IFIH1, STAM2, BZW1, BRSK1, IL6ST, ADARB2, RCBTB1, EPHA2, ILF3, TAF9B, ZNF418, ITSN2, GNB3, KHSRP, CBLL1, RC3H2, MYD88, PPP2CA, E2F4, CDK19, RHOT1, SLC25A37, ENOX1, RIC8B, PLAU, PLD1, APH1A, BRD8, TBK1, KAT6A, PEF1, SAMD9, MYBPHL, CLASP1, SBNO2, CD44, YBX3, HNRNPH3, AP5M1, PTCH2, SHMT1, TACC3, GRIP2, MED26, AKIRIN2, FSD1, DDI1, BICD1, HRH1, ARHGEF3, SMC1A, VANGL2, F7, SOX9, YIF1B, SPAG9, SEPHS1, EPS15, SERPINA9, PSEN1, RNF130, ARFIP2, QSOX1, HMGCS1, VIM, PMM1, LDB1, RBM22, SLC11A1, SNX2, RSPH1, DGKZ, ABCC3, TOP1MT, CD72, GSTP1, STT3B, GOLPH3, CHMP1B, MAT1A, MCPH1, DNAJC15, NXT2, MORF4L2, CSTF2, IDH1, NCKAP1, SIRPA, RHBDF1, PTPN6, CCNL1, UBASH3B, UNC119, DGAT1, INCENP, ATP6V1C2, MARCKS, CCT6B, SP110, SERPINA11, PAPSS1, WAS, HMGCL, CYP2A6, TBPL2, TOB2, MAP4K4, NETO1, F10, CNOT8, PUM2, TNPO2, DYNC1LI2, ADAP1, MED23, XPO7, TSTD1, PIP4P2, TOMM40, DZIP1L, FRY, ACTL6B, CAT, ATP8B3, SNRPB, EPC1, SMARCC2, CRK, NAPA, OSBPL6, GYS1, UTRN, RNF2, TBC1D9, RBPJL, FRS3, PTTG1, GATAD2A, CTR9, AP2A2, GBP3, COPZ1, DBT, TMEM9, GRHL3, KCNT2, CLDN4, SERPINA12, CAB39L, ARID1B, MYC, ERC1, INTS6L, TUBB2B, RPP14, RB1, SEC11A, DRC11, GXYLT1, PSMB6, CCNE1, YIPF5, SMARCA4, RRAGD, GIT1, MBTD1, ASF1B, MYL7, ARSJ, DHX29, PLXDC1, MED18, TNKS, ZEB1, DDI2, ZMAT2, UNC45A, RAP1GAP, IDH3B, DDX17, KPNA3, FLOT2, MAK, DEGS1, SMAP2, JAG1, PPP3CC, SNRPB2, SLC35F4, ARFGEF1, IRF4, CHUK, CLTC, YAF2, ATAD2B, ABL1, NHERF2, CCNT2, RNF113A, RALGPS2, HACD1, EAF1, TUBB4B, NKAP, ARHGEF7, HUS1, SEC23A, IKBKB, STX7, CADPS2, CHORDC1, ERN2, S1PR4, PFN1, NDUFC1, SPTA1, PRKAB1, ATM, CASP4, DMXL2, TUBB2A, HYCC1, TMEM185B, CDS1, PDS5B, KLF4, RAD17, COX6B1, HPS1, SPOP, CHSY3, TRIM25, UTP14A, CAP2, ATP7B, TRAPPC3, DLL4, GDI2, SEC31B, PRDM16, ZNF423, EZH2, SAR1A, MTMR3, SS18, TAF1L, SLC25A15, KIF20A, SUV39H1, ARID4A, DYNLT1, IL10RA

Column: 13059_2025_3737_MOESM1_ESM.xlsx-Table_S1-Unnamed_6; 13059_2025_3737_MOESM1_ESM.xlsx-Table_S3-Unnamed_5
Genes (587): TIMM10, MED20, NAA11, VRTN, ASF1A, AP2A1, TPRX1, PXDN, FDPS, KPNA2, RGS19, TTC23, VCP, MRPL38, CLASP2, HNRNPK, PTPN14, FRYL, CTCFL, SLC32A1, MAPK8IP3, MTA1, RTP1, SBNO1, KCNT1, SAR1A, CNOT7, ATAD2, HTR3D, FOXE3, TOMM40L, CDK2, DST, RNF103, SPTAN1, RPL17, TRAPPC3L, TBC1D4, PSMC3, MED8, ZMIZ2, LBX1, PPP3R1, INTS6, MTMR4, NCOR2, AKIRIN1, RBPJ, FEZ2, STX12, RANBP6, TNR, PRKAB2, RNF125, F7, GSX2, TFDP3, ZNF407, RNF113B, FOXB1, RHOT2, GDI2, SF3B2, TANC2, RPL14, ZDHHC17, CCNE2, SLC11A2, SOD1, MRPL27, CYP2C8, UBQLN3, SLCO2B1, GPR151, KCNG4, VANGL1, RBMXL2, COPS7B, NRBP2, AP1G2, CDK5R1, DDX39B, EPC2, ABL2, TMEM120A, PRG3, CLTCL1, NDUFB4, SLITRK1, UAP1L1, RPL18A, RANBP10, PPP4C, HTR2C, TREML4, RALGPS1, ZNF804B, LIM2, CTPS1, TIRAP, GABPB2, SNAPC4, SEC11C, IL6R, TOP1, HMSD, CAP1, SNRPN, MMD2, CPSF3, SF3B3, TAS1R2, POLR2A, PAX4, DRC11L, ATP5PB, DLL1, CAND2, RPL6, NXT1, MBD3L1, CSTF2T, TYMS, G6PC1, PLCG2, RING1, FLOT1, ALAS1, MECOM, GRM4, ZNRF4, PCGF1, INTS2, COPZ2, ADAP2, CCND1, ZIC3, CLNS1A, DCAF8L1, SLC17A2, RC3H1, ISL1, YIF1A, TREM2, RNF20, AIPL1, ITSN1, ABT1, CDS2, CYP7A1, ADGRG7, APOBEC1, HTR3E, BECN2, RPS19, COPG1, GPR50, PRDM13, IAPP, F10, SEC31A, GALR3, GRHL2, CDC50B, RBBP7, LHFPL5, MTA3, UTP14C, RPL36, RPL19, DDI1, ADSS1, STX4, NCBP2L, SEC23B, MTHFD1, TMEM9B, IKBKE, DMD, DUOX2, DDX5, TRPC5, SOAT1, KRTAP1-1, EEFSEC, ISCA2, CHRNB3, DGAT2L6, RPL21, PDCD6IP, ASCL1, NOX3, FCRL3, PSMB9, CHSY1, CCNL2, VPS26A, CHUK, RPL5, HNRNPH1, ZNF521, TPST1, CILK1, POLR2L, F8, MDM4, UMPS, RANBP17, SCN10A, TAMM41, COX4I1, PTPN11, PLD2, TNPO1, ACTL6A, HEATR5A, SLC10A2, CADPS, GARIN4, TOB1, F3, FNIP1, KIF4A, EFR3A, COX6B1, SERPINA12, LNX2, SLC25A25, PAF1, RPA1, E2F3, ATP5F1B, XRCC6, PSMB3, SNX6, RAN, STRADA, ABTB2, ERN1, FARS2, RPL31, SPOPL, SHCBP1L, PDX1, SLC22A13, WDR12, TOP2A, EP300, NCKAP1L, HSCB, LDB2, RNF144A, ATP6V1B2, POU4F2, IPO7, POLR2B, SF3B5, RCBTB2, FKBP10, HMGCS2, CYFIP1, H2BW2, SMAP1, CDIPT, EPS15L1, CLTB, TSG101, CHMP1A, NUTF2, CLCA1, HOXB1, TBC1D26, HACD2, SUV39H2, RPS7, SYK, RYBP, TRRAP, CNOT6L, DDI2, DYNLRB2, GJA8, GOLPH3L, RPL10A, LIN28B, PACS2, CRX, RNF10, EZH1, EXOC6B, UNC45B, RSBN1L, DYNC1LI1, IMPDH2, SOHLH1, DMXL1, MRPL41, LSM4, SBF2, NETO2, TSPO2, ERO1A, DGKI, GBX1, TTC7A, SUSD1, RPRD1A, OGDHL, SNRPD2, SF3A1, GYS2, PCBD1, PSEN2, GLT6D1, MAT2A, COPA, TIMM23, TLN1, JAG2, KLF5, FBLN1, TXNDC8, SMARCA2, MPC1L, WASL, ATP7A, GRIP1, ZG16, TRPM1, SLC22A8, MEP1B, RPL37A, MOGAT2, NSDHL, HUS1B, EAF2, NAA16, TAF1, RPS11, ALDOA, TNKS2, MED13L, COX6B2, NDEL1, RP1, ANAPC4, ESRP1, TYROBP, GDI1, HRH3, ATP5F1A, POLR2F, LMBR1L, SRI, KAT6B, ATP5F1D, PPP2CA, PKM, REG3A, PAPSS2, DENND5A, SAXO5, ATP5PF, RHBDF2, CBLL2, PTF1A, EIF4A3, GXYLT2, SAR1B, SPTLC3, PPP2R1B, SF1, KRT74, SS18L1, ATOH1, ARFGEF2, SOS1, XYLT1, NET1, TAF9, EIF3J, PMM2, ALG14, ZFYVE19, ARFIP1, BRSK2, ATP6V1C1, RAP1GAP2, COQ10A, G3BP1, RPL13, RPS28, TMEM185A, CFL1, DYNLT3, RPL15, H2AX, MORF4L1, ATP6V1E2, ARID1A, DMP1, F2, ACACA, NBEAL2, MTG2, NHERF1, DHX9, ASF1B, POLD1, NAA38, IDH3G, MRGPRX2, BUB1B, KLK12, CWF19L1, ZWILCH, TANK, ACTL7A, NLRP8, XPR1, CRY1, DNAJC19, ZNF260, ATP6V1C2, KRT38, RPL8, RPS5, TUBB, ARPC5, NKAPL, AQP8, L3MBTL2, SIN3A, AMELX, KIF20A, CRKL, CRNN, LSM14A, CKAP5, SPDEF, CCT6A, ENOX2, DZIP3, ADAM19, EFNB1, TTC7B, MYBL2, SFPQ, STRIP1, SEC14L3, PPP3R2, RPP21, TGM6, DEGS2, KRT37, ELL2, LATS2, TUFM, WRN, RBMX, ERH, RFC2, CDNF, NR5A2, NUMB, PFAS, RPS23, ARHGEF6, RPS3, POU5F2, PMPCB, SMARCC1, SAMD4B, AHCYL2, RPA3, CHML, TBR1, SPATA16, TUBB4B, RRAGC, FUT5, RXFP3, MRPL55, GIT2, MYH7, RPS8, FOXA1, IRF8, CABP5, GCM2, FANCF, TBP, ULK1, PDS5A, DRD3, LRBA, LARP1, GMPR, UNC119B, SLC25A28, TP53, GOLT1A, RNF44, AP3M1, BARHL1, FAM50A, MED18, XAB2, ZNF185, PTCH1, PRPF38A, KRT25, IDH2, RPL3L, FOXK1, AFG3L2, ALAS2, SPATA21, ADARB1, STAM, THRAP3, SMC1B, SHMT2, LIMK2, CELA2A, MYCN, FKBP5, PSMA2, NMT2, RPS15, NAPB, USP5, MED12, GPSM1, RPL27A, GFM1, GARIN3, MUCL3, ERC2, FRS2, LDB1, APH1B, ADM, KIF11, RRM1, TRPC7, EIF3B, RIC8A, TOMM40, MYBPH, KIAA0319L, YIPF7, SLC35F3, MTX1, FLNB, SLC25A2, H1-8, HYCC2, CDK16, GAPDH, F9, PRSS37, BZW2, ITGB1BP2, CCNT1, GALNT5, SAP30L, RPL11, BICD2, CDK19, PLXDC1, AOX1, STT3A, F5, CAB39, HMGCLL1, NR2E1, KRTAP10-10, PIP4P1, PUM1, SEPHS2, GSX1, FSD1L, RPL3, DCAF4L2, SIX6, NCK1

Column: 13059_2025_3737_MOESM1_ESM.xlsx-Table_S1-Additional_file_1_Table_S1_Gene_pairs_and_gRNA_designs; 13059_2025_3737_MOESM1_ESM.xlsx-Table_S1-Unnamed_9
Genes (1010): MARCKS, G6PC1, RANBP17, TGFBR2, KIAA0319, CRY1, MTMR3, SBF1, IRF6, HACD2, ATP7B, NBEAL2, ABCC3, IDH3B, SBNO1, EPS15L1, AXL, GRHL2, ANAPC4, TOP2B, CPS1, TLN1, MED8, TSG101, ASF1A, SHMT2, ATAD2B, POLR2A, GALNT2, DDI1, RXFP3, ULK1, TGM6, DZIP1L, CCNE2, TOP1, MAPK8IP3, SEC23A, XRCC4, OSBPL6, MTG2, ITSN2, ZNF260, TSPO2, PMPCB, MYH7, DYNC1LI2, IRF8, LONP1, RC3H2, SLC11A1, SP110, TMEM185A, RNF20, UBQLN3, NRBP1, CYP2C8, RPL11, CCND3, TMEM9B, PAX4, UAP1L1, SPATA16, LSM4, RB1, FNIP1, SLC25A15, COX4I1, TOP2A, CAVIN1, KAT6A, HMGCLL1, ANXA1, MED20, ARID1B, ZNF418, SMC1A, RSPH1, ZNF804B, HRH3, TRAPPC3, STRADA, DGAT1, SLC32A1, TXNDC8, CCND1, NCK1, SLC10A2, VRTN, TYROBP, CNOT6L, FARS2, PSEN2, TAS1R2, IDH1, NCBP2, SBNO2, KLF4, G3BP2, MTA3, PCBD1, DEGS1, S100A6, KCNMB3, DDX39B, PCBD2, RPL8, STRIP2, KRT25, GDI2, RPL15, BZW1, HEATR5B, ZMIZ1, NKAP, RPRD1B, TRAPPC3L, WRN, PRPF8, IMPDH1, STT3B, PUM1, KRTAP10-10, ZNF423, AP1G2, ADGRG7, NCK2, CLTC, DYNLT3, RPL14, FEZ1, SEC23B, TOMM40L, MYBPH, SAR1B, SMARCC1, KIAA0319L, ATP5PF, SPDEF, FNIP2, PFAS, PLD1, GAPDH, ZNRF4, TCERG1, CELA2A, RPS5, SOS2, ACTL7A, GARIN3, RBPJL, LIN28A, USP13, SPOP, TBR1, GOLT1B, F9, SEC14L3, FLNC, JAG2, PPP2CB, RAN, PUM2, KPNA3, MCPH1, ARID1A, GPSM1, ENOX1, UNC45A, F3, RNF40, RPL10A, DRC11, FOXB1, SPTAN1, FOSL1, IRF4, ACACA, CYP26C1, MMD2, AHCYL2, MAP4K4, SLC22A13, GBX2, YIF1A, CNOT7, CLASP2, FAM50B, MED23, PPP3R2, MT2A, PPP3R1, NUMBL, FDPS, STT3A, SOD1, RC3H1, H2AX, ARHGEF6, TAF1L, ASF1B, DMD, RBBP7, RSBN1, FRS2, ZNF407, NAA10, IL10RA, PSMC3, G3BP1, LIMK2, LRBA, RPS19, GPR151, MED26, DYNC1LI1, EP300, ARSJ, HRH1, SPTA1, CDS1, SPTLC3, CBLL2, RPS3, HYCC1, ATP6V1C1, DDX39A, CTSZ, HTR3E, SNRPB, TAP1, MBTD1, NLRP8, TBPL2, MED13, MED13L, SMARCA2, ARHGEF3, GSTP1, H1-8, XYLT1, GBX1, COX4I2, TP53, E2F4, AOX1, RSBN1L, AP5M1, GYS1, SPOPL, RNF144B, CAB39, RPL18A, RNF125, CHRNB3, SEC11C, RPP14, FLOT2, AP2A1, VIM, DDX17, PAPSS1, PACS1, EXOC6B, PTCH1, ERO1A, MED31, RNF113A, AKIRIN2, TBC1D4, SEC31B, ALG14, NDUFB4, GCM2, CBLL1, RPA3, TPRX1, AHCYL1, PTPN14, PRSS37, IL6ST, MBP, GLIS3, SLC25A24, GBP3, ABT1, PPP2CA, SIX6, COX6B1, TOB1, FOXE3, SMARCA1, NHLRC1, GPR183, PSMB6, EAF2, RECK, ASCL1, NR5A1, RPL13, CCNE1, STX12, FRS3, ITSN1, ZNF34, RPS15, NBEAL1, F5, CAT, RALGPS1, MTA1, COPS7A, AFG3L2, CDK5R2, TBK1, POU4F2, XYLT2, SEC11A, WASL, CPSF3, PSMB8, INCENP, SMARCA4, GIT2, RPS7, PPP2R1A, EIF3B, MYBPHL, POLR2F, INTS6L, YBX3, ERN1, RNF44, RAMP2, DYNLRB1, EPHA2, PSMA2, NAA38, HMG20B, SKA1, PXDNL, ACTL6B, CDK2, RNF38, LMBR1, UTP14A, ISL1, ERC2, APOBEC3C, IFIH1, CDK5R1, LATS2, RNF130, VPS26B, CLTCL1, EXOC6, AQP8, PXDN, HMGCL, NETO2, SNX6, ZDHHC13, F2, CHORDC1, FEZ2, CD44, FKBP9, MACF1, FLNB, ATM, DGKZ, FUT5, TOB2, DYNLT1, PRKAB2, HUS1B, BATF3, PLAU, LIN28B, PPP3CA, VANGL2, AP1G1, GABPB1, CAPN2, IPO5, EEFSEC, XPR1, ZMIZ2, CLNS1A, PTPN6, ZNF521, KLF5, GPSM2, SERPINA11, CDK7, NUTF2, SIRPA, STAM2, TANC2, CCNT1, EPC2, HNRNPF, HASPIN, PIP4P2, LDB1, RBMXL2, MDM4, CLASP1, TBP, ASPNAT, LARP1B, PAPSS2, SUV39H2, SF3B2, PIP4P1, POLD1, ZNF146, CADPS2, FKBP10, RNF113B, SF3B5, PMM2, WDR12, CCNT2, IPO8, ATP5F1A, ADAM19, EIF3J, CDK17, GPR50, EPC1, HYCC2, TAF9, GRIP2, ADARB1, CDC50B, TNPO2, RPL27A, NMT1, TPST1, ATP5PB, SLC17A2, TFDP3, HPS1, FOXK2, PAF1, AIPL1, ARFGEF1, HNRNPH1, RNF144A, RNF103, CCT6B, CFL1, CLDN4, CREBBP, TTC7B, DUSP10, SPTLC2, F7, APH1B, SLC35F4, CLIP4, SEPHS1, DMXL2, BRSK1, NR5A2, KRT38, GSX2, MPC1, RPS23, CDK8, ITGB1BP2, CHML, CAV1, CAP2, UMPS, ZEB1, ERH, CNOT8, ZMAT2, RNF10, BICD2, USP5, PRKAB1, PRPF38A, CHSY1, CHM, MRGPRX2, MTX1, EZH1, LHFPL5, TACC3, ATP7A, VMP1, SCN10A, BICD1, RHOT2, CYFIP2, TIMM10, DNAJC19, SLC25A37, ATP6V1E1, CRX, MED18, XPO7, LRFN1, FSD1, RIC8A, UBASH3B, TUFM, NR2E1, TLN2, MAT2A, ERO1B, CD72, TIMM23B, MORF4L1, TUBB, EIF4A3, TAF1, FSD1L, SEPHS2, NET1, BECN1, EAF1, ELL2, PTTG1, ADARB2, SMARCC2, H2BW2, ARPC5L, CYP2A6, RHBDF1, TBC1D26, PDS5B, FOXA1, COPZ2, IDH2, PRDM13, RBBP4, UAP1, KCNT2, MECOM, MBD3L1, XAB2, ARFGEF2, ESRP2, CSTF2T, TIMP2, MOGAT2, ACACB, PCGF1, HTR3D, RBM22, RCBTB2, LIF, BRSK2, CDS2, NAPA, MRPL41, CDC50A, COQ10B, SS18L1, PFN1, NHERF1, SERPINA12, TBC1D9, GALR3, UTP14C, SAP30L, GARIN4, TUBB4B, SLITRK1, FBLN1, KRTAP1-1, SLC25A28, PLCG2, TUBB2A, FANCM, NCOR2, CDNF, NDE1, HACD1, MORF4L2, SAMD4A, SHCBP1L, RHBDF2, STAM, RBPJ, TAMM41, LARP1, THRAP3, KCNG4, ATP6V1D, ULK2, TTC7A, ATP5F1B, RPA1, STRIP1, SPATA21, BCAP31, FCRL3, EIF3L, ADSS1, CILK1, PRDM16, SIN3A, KCNT1, SBF2, OGDHL, FOXK1, ARID4A, CSTF2, CRNN, SLC25A2, DNAJC15, MUCL3, PEF1, CTCFL, TMEM9, IKBKE, COPA, PPP3CC, RTP1, EFR3A, NHERF2, LNX2, MED12L, VANGL1, CTPS2, CCNL1, RAD17, IPO7, ATP8B3, UNC119, SERPINA9, ABTB3, RPL21, PRG3, ZNF284, EZH2, TRPM1, CCNL2, SMAP2, RALGPS2, HTR2C, AP3M1, KIF20A, TIMM23, STX7, MRPL27, LIMK1, SAFB2, FLOT1, GDF15, IAPP, RFC2, STX4, DRD3, PDCD6IP, MRPL55, DCAF4L2, LDB2, PSMB3, RP1, CYFIP1, GJA8, SLC25A25, ATP5F1D, TRIM25, TOMM40, PKM, PLXDC2, YIPF7, SOHLH1, COPG1, SAXO5, EPHA3, CAB39L, YIPF5, CADPS, DZIP3, GRM4, GIT1, SHMT1, RIMKLB, REG3A, S1PR4, LNX1, SOS1, CYP7A1, SUV39H1, NAA16, LMBR1L, CLTB, NDUFC1, GXYLT2, ABL1, CDC34, BZW2, SF3B3, NRBP2, RPL3, COX6B2, TNKS2, ARFIP1, DHX29, EFNB1, ATP6V1E2, BUB3, CAND2, SF1, JAG1, TBC1D28, RANBP9, INTS6, GSDMD, DGAT2L6, KIF4A, PTCH2, GFM1, PLXDC1, ACTL6A, DCAF8L1, RANBP6, TTC23, RPL17, ADSS2, TREM2, UNC119B, PLCG1, DLL4, HNRNPH3, RPL37A, E2F3, SMAP1, SS18, APOBEC1, POLR2L, INTS2, DUOX1, L3MBTL2, F8, FRY, NAA15, GATAD2A, ATAD2, DLL1, ALDOA, RYBP, PMM1, RGS19, CD163L1, RPS28, DENND5A, PTPN11, TMEM185B, TNPO1, RRM1, SAP30, COPG2, KHSRP, XDH, NAA11, GTF3C1, DEGS2, CWF19L1, DBT, HEATR5A, SNRPD2, UTRN, ZDHHC17, CTPS1, PACS2, DRC11L, CASP4, ALAS1, MAT1A, FKBP4, RRAGC, TANC1, ILF3, CRKL, KRT37, ARPC5, FAM50A, RNF2, MMD, IDH3G, TANK, MYBL2, CRY2, RHOT1, SPAG9, MTMR4, DMXL1, AP2A2, BECN2, TRPC5, EPS15, RANBP10, RHOBTB2, MYCN, IKBKB, PTF1A, ELL, MRPL38, SAMD4B, SYK, ARFIP2, RCBTB1, ALAS2, KAT6B, RING1, HMSD, RPRD1A, CHSY3, F10, ZG16, CDK19, PSMB9, CKAP5, BUB1B, RPL36, AMELX, HSCB, CHMP1B, ATP6V1B1, OSMR, MED12, VCP, NUMB, CHUK, RRAGD, POLR2B, SMC1B, ARHGEF7, RIC8B, HMGCS1, BARHL1, PSEN1, GDI1, TMEM120B, GSX1, ATP6V1C2, RPL6, TUBB2B, GMPR2, NDEL1, SNAPC4, DST, GYS2, GMPR, SOX9, ZAP70, LATS1, MEP1B, TBC1D1, TAF9B, GLT6D1, DYNLRB2, ABL2, YIF1B, ZIC3, ESRP1, CDK16, COPZ1, RPL3L, UNC45B, CAND1, TSTD1, TIRAP, NETO1, SRI, HNRNPK, TREML4, SIK2, NKAPL, BRD8, PLEK2, TRPC7, ZNF185, SLC11A2, NAPB, UQCRC1, CDIPT, SNRPB2, XRCC6, ATP6V1B2, GOLPH3, MYD88, LSM14B, ADAP1, PDS5A, RAP1GAP, GXYLT1, DDI2, LSM14A, LBX1, DMP1, KRT74, MAK, NXT2, PPP2R1B, NXT1, CNOT6, LGALS9, IL6R, CRK, NSDHL, POU5F2, RBMX, HOXB1, SFPQ, RPL5, SAR1A, TOMM22, APH1A, NCBP2L, LIM2, COPS7B, RUNX1, WAS, PLD2, ALDOC, KIF11, RPL31, GOLPH3L, SF3A1, SNX2, MANF, CCT6A, SEC31A, DENND5B, SNRPN, SOAT1, NCKAP1L, PDX1, NMT2, RPS11, TPST2, TMEM120A, ABTB2, HMGCS2, MYL7, HUS1, MPC1L, TNR, CHMP1A, MTHFD1, GABPB2, VPS26A, SLCO2B1, ERC1, CAP1, NCKAP1, SLC35F3, FRYL, ENOX2, TRRAP, KLK12, FANCF, DGKI, RPP21, SIN3B, PCDH1, ISCA2, CABP5, VPS37A, GRHL3, ATOH1, DUOX2, GALNT5, STX17, DDX5, DHX9, SLC22A8, TOP1MT, NOX3, MYC, IMPDH2, GNB3, AKIRIN1, ADM, COQ10A, ZWILCH, ADAP2, CLCA1, NBEA, EFR3B, RAP1GAP2, TNKS, RPS8, PPP4C, YAF2, RPL19, ERN2, QSOX1, CTR9, GRIP1, GOLT1A, CEACAM1, KPNA2, TYMS, SUSD1, ZFYVE19, SNRPD3, FKBP5, PTPN21, SAMD9

Column: 13059_2025_3737_MOESM1_ESM.xlsx-Table_S1-Unnamed_14
Genes (1002): NETO1, NHERF1, GAPDH, UNC119, POLD1, NLRP8, MYL7, RXFP3, NMT2, GOLPH3L, IPO7, MARCKS, NRBP2, EZH2, PUM1, SIN3A, MTMR4, MTHFD1, ZNF260, RIC8A, E2F3, PSEN2, SOX9, DENND5A, MECOM, FRS2, DDX39B, CAVIN1, DZIP1L, GPR183, CCNT1, TBC1D26, RSBN1, MED8, MEP1B, GFM1, TYMS, ALAS2, CCND1, CNOT8, SOAT1, ZNF407, TRPC5, DDX17, RIC8B, TANC2, ATP6V1C2, COX4I1, ESRP1, KRT38, UNC119B, GCM2, FNIP1, ATP6V1E2, IMPDH1, CLTB, G6PC1, TBP, CAT, SEC11C, FRYL, TOP1MT, PPP3R2, ACTL7A, DRC11, TRIM25, DGAT1, HNRNPH1, CYP2C8, RBPJ, FOXB1, OGDHL, SPTLC2, GRIP2, MPC1, CLIP4, RPL3L, ATM, DCAF4L2, UQCRC1, RPL15, FLOT1, SPATA21, RPS19, STRIP1, TAS1R2, FLOT2, SEC23B, LIM2, S100A6, GPSM1, GALNT5, KIF11, TFDP3, CRNN, SF3B5, CDS1, PTCH2, RNF144A, RNF2, IL10RA, IDH2, S1PR4, GIT2, TBC1D28, RPS7, PIP4P1, XYLT1, VRTN, TANK, NDUFC1, SUSD1, FRY, PTPN6, TXNDC8, TMEM185B, SLC35F3, RPP14, MORF4L2, AP2A1, PMM1, CAB39L, NAA38, HTR2C, DRC11L, PTCH1, ARHGEF6, COPA, FNIP2, ILF3, ADAP1, PLAU, AIPL1, TREML4, DNAJC19, MANF, RHOT2, PAX4, PAF1, LIMK2, TUBB, XYLT2, UTP14A, TPST2, TLN1, CDK2, CD72, RPL21, RRM1, ABL1, CDK5R1, RBBP7, FSD1, FARS2, TAP1, MED12, PTPN11, ZNF804B, NR2E1, IRF8, DHX29, RANBP6, EPC1, RC3H1, CSTF2T, ATP8B3, DUSP10, RBMX, NDEL1, LARP1B, POLR2F, CTSZ, PFAS, SIRPA, CLASP2, SOD1, OSMR, MTG2, SAMD9, SAR1A, GPR50, RPL19, SEC14L3, IDH3G, ULK2, CYFIP1, AP1G2, PPP2CB, FBLN1, PLXDC2, ISCA2, OSBPL6, TIMM23, BCAP31, DDI2, CCNL2, KCNT2, CPS1, TOB2, PEF1, FRS3, STX12, PRKAB2, SIN3B, RALGPS1, HMG20B, RHBDF1, BUB1B, RP1, ATP5F1A, EEFSEC, DENND5B, IDH3B, SNRPD2, NAPB, RPL6, GABPB2, TUBB4B, SLITRK1, ZNF418, AKIRIN2, CHMP1A, PCDH1, GLT6D1, CASP4, PPP2CA, SAP30L, GRM4, RPS23, ARFIP1, SLCO2B1, ATOH1, NCKAP1, PCBD2, RAMP2, TSPO2, HYCC1, RNF125, AHCYL2, TBK1, ZWILCH, AQP8, H1-8, NRBP1, PACS2, BICD2, CD44, LARP1, SEPHS1, ALG14, TLN2, HMGCLL1, RNF144B, MRPL41, EXOC6, STX7, COX6B1, CCNL1, GSX1, RPL14, TP53, ELL2, RHOBTB2, TUFM, GYS2, CDIPT, AKIRIN1, CYFIP2, CHRNB3, CCT6A, GXYLT1, LMBR1L, PTPN21, EPHA2, EFR3B, VANGL1, ERH, FUT5, HTR3E, ISL1, KIF20A, ANXA1, LDB2, KIAA0319, AP5M1, CPSF3, ATP5F1D, EP300, RANBP9, NETO2, LDB1, LIN28A, CCNT2, DDX39A, CREBBP, APOBEC3C, RC3H2, ZNF146, ABTB2, RNF113B, ACTL6A, ADGRG7, NKAPL, GARIN4, SLC11A1, KRT25, TOB1, YIF1A, BUB3, NUMBL, TPST1, RAP1GAP2, RPRD1B, SNRPB, XAB2, ADARB2, XRCC6, NAA16, GNB3, MAT1A, ZEB1, KPNA3, CBLL2, STT3A, ATP6V1C1, FKBP5, MAP4K4, ACACA, INTS6L, TANC1, PRDM16, AMELX, SNAPC4, MPC1L, BRSK2, HYCC2, SNRPD3, PCBD1, MAT2A, CYP26C1, PPP3R1, ADAM19, MED20, H2AX, TCERG1, CHMP1B, MRPL55, SAR1B, SHMT2, MRPL27, FEZ2, NXT2, SPOPL, RB1, ZAP70, PSMC3, ACACB, ARHGEF7, RPL11, COX6B2, RPL3, NAA10, DMXL1, UBASH3B, SEC11A, RPL5, RUNX1, HMGCL, CDK8, TNR, RPS5, PLD1, RBM22, KAT6A, NBEAL2, PPP3CC, GDF15, TRAPPC3L, MYBPHL, NCOR2, CDC50B, NDE1, ARFGEF2, NMT1, ULK1, RYBP, PIP4P2, SPDEF, COQ10A, TNPO2, CHORDC1, PPP2R1B, CLNS1A, SMARCC2, RAN, CADPS2, GABPB1, MYBL2, RPS28, XRCC4, SHCBP1L, SIX6, ATP6V1B2, SMAP2, SLC25A24, ATP6V1D, DGKZ, SOS1, RSBN1L, BZW1, ATP6V1E1, ERN2, ARFGEF1, COPS7A, NBEA, ASCL1, CAND1, GOLPH3, INTS2, HSCB, TNKS, PSEN1, TBR1, ERC1, RPL31, ENOX1, RECK, GBX1, ATP7A, NHERF2, CHUK, COPZ1, PRDM13, SMAP1, SLC10A2, COPG1, CDK16, NET1, IL6R, G3BP1, PMM2, HACD1, POU4F2, SS18, PSMB3, LATS1, CD163L1, SPAG9, RIMKLB, FANCM, EXOC6B, WRN, EPHA3, AOX1, NDUFB4, NKAP, NHLRC1, PRG3, TBC1D9, ARSJ, ZG16, STRADA, CDNF, SNRPN, KLK12, TIMM10, GJA8, SF3A1, VPS26B, CTPS1, YAF2, AP2A2, TYROBP, BARHL1, ITSN1, SFPQ, GDI2, SPTA1, TAF1, PPP2R1A, HACD2, KAT6B, CAV1, ERC2, PTPN14, TUBB2A, CBLL1, WAS, FKBP10, TAF9, HEATR5A, MED26, SMC1A, TTC7A, GPSM2, MTA3, ZNRF4, GRHL2, SCN10A, TGM6, DCAF8L1, FOSL1, PPP3CA, PCGF1, TOP2B, BRD8, ESRP2, GYS1, SPATA16, PACS1, LATS2, DLL4, CDS2, KRTAP1-1, GMPR2, YIPF7, ADAP2, ELL, INCENP, SMARCA1, DEGS1, PFN1, WASL, UAP1L1, RAD17, DDX5, TMEM120A, SF3B2, SF3B3, SEC31B, RAP1GAP, SHMT1, LHFPL5, RBMXL2, RPA3, DMP1, NUTF2, PRKAB1, DYNC1LI1, FEZ1, KLF5, SEC23A, PDS5B, MOGAT2, LNX1, RPL13, SUV39H1, VANGL2, ANAPC4, RTP1, PDX1, AXL, MYCN, RNF40, MUCL3, LSM14A, UBQLN3, SRI, SEC31A, NR5A2, H2BW2, NUMB, KRTAP10-10, CDC34, MCPH1, ERN1, PSMA2, RNF44, KLF4, IPO5, ADARB1, NOX3, TMEM9, MTMR3, FLNB, COPZ2, SPOP, POLR2L, RALGPS2, INTS6, HTR3D, SBF2, TSG101, CAP1, MBTD1, CYP2A6, IPO8, ALDOA, RPL36, COQ10B, TMEM120B, GALNT2, NCBP2L, RGS19, HRH3, TIMM23B, ARPC5, STX4, VPS26A, MYC, CTPS2, DBT, MTX1, SF1, RPS11, EPC2, MDM4, DUOX1, DEGS2, HRH1, ADSS1, MRGPRX2, RING1, CLCA1, XPR1, GPR151, HNRNPF, ACTL6B, RPP21, GIT1, TIRAP, THRAP3, TRPM1, PPP4C, MORF4L1, XDH, PDS5A, PSMB9, MAK, PKM, COPG2, RNF130, BRSK1, EAF1, NCK1, SNX6, PLCG2, TBC1D4, GBX2, ZFYVE19, FLNC, VMP1, NAA15, E2F4, ARFIP2, EIF3B, LRFN1, EZH1, PRPF38A, STT3B, SLC22A8, PLD2, EPS15, CDK7, ZNF521, STAM, MED18, NAPA, EIF3J, PTTG1, KIAA0319L, GSDMD, STRIP2, CAPN2, TRRAP, UTP14C, CRKL, TSTD1, TTC7B, ATP5F1B, RRAGD, SAMD4B, RANBP17, SLC25A2, CADPS, CDK5R2, SMC1B, TMEM9B, HUS1B, BZW2, RPS15, QSOX1, GMPR, MED13L, PLXDC1, ZDHHC17, EFR3A, SMARCC1, ARID1B, ZMAT2, ALDOC, RCBTB1, GOLT1A, MMD2, PXDNL, CSTF2, FOXK2, PRSS37, EFNB1, PSMB8, SMARCA4, LMBR1, ATP6V1B1, PTF1A, TREM2, ABTB3, UAP1, CILK1, ZNF423, CABP5, GOLT1B, BECN1, ITGB1BP2, DYNLT3, TBC1D1, LSM4, VIM, DMXL2, MMD, NCKAP1L, SKA1, SNX2, YIF1B, DHX9, RNF113A, RPL17, CCND3, PLCG1, RRAGC, DYNLRB2, ZDHHC13, DGKI, CRY2, DYNLT1, CLTCL1, HMGCS2, RPL37A, MTA1, ABT1, SOS2, JAG2, SS18L1, TRPC7, MYBPH, RPL18A, GRIP1, GDI1, STX17, ZMIZ2, CHSY3, SPTLC3, DDI1, SBNO2, PAPSS2, CNOT6L, TIMP2, FOXE3, ASPNAT, ZMIZ1, LIF, ERO1A, KRT74, SLC25A25, TNPO1, ENOX2, RCBTB2, TACC3, FKBP9, KPNA2, SMARCA2, CRY1, G3BP2, TAMM41, ALAS1, EIF3L, RNF20, GRHL3, HASPIN, SLC25A37, ZNF185, CHM, CEACAM1, CFL1, CLDN4, LGALS9, ZNF284, DZIP3, REG3A, BATF3, RPRD1A, RANBP10, CHSY1, GLIS3, AP3M1, IKBKB, TAF1L, CCNE2, IAPP, JAG1, LIN28B, COPS7B, SAMD4A, ARID4A, MT2A, SBF1, NAA11, GATAD2A, HPS1, SNRPB2, FOXK1, UNC45B, DGAT2L6, LSM14B, HNRNPK, VPS37A, TOMM40, UTRN, CDC50A, NBEAL1, ADM, DNAJC15, SIK2, HMSD, IFIH1, HMGCS1, ATP5PB, LONP1, CTCFL, MBP, RHBDF2, UNC45A, ARHGEF3, CNOT7, GXYLT2, POU5F2, CYP7A1, KCNG4, FANCF, FDPS, SERPINA9, EPS15L1, SLC11A2, SP110, SEPHS2, ADSS2, SLC32A1, SBNO1, AFG3L2, TGFBR2, STAM2, TOMM40L, DUOX2, LNX2, PLEK2, HEATR5B, SUV39H2, NSDHL, IRF6, KHSRP, TBPL2, TNKS2, CAND2, TTC23, BECN2, GARIN3, CDK19, APH1B, PMPCB, YBX3, PDCD6IP, CCNE1, SLC17A2, LBX1, SYK, CDK17, ATP7B, FKBP4, YIPF5, SLC25A28, GSTP1, CHML, TRAPPC3, RBPJL, MRPL38, FCRL3, UMPS, RFC2, TOP1, SLC25A15, MED23, MED31, CELA2A, MED12L, HOXB1, RPL10A, MYH7, KCNMB3, SERPINA12, IL6ST, SLC35F4, VCP, ARPC5L, NXT1, RPL8, MBD3L1, KRT37, AP1G1, EIF4A3, CAP2, BICD1, CLTC, TOMM22, POLR2B, SAP30, NCBP2, HNRNPH3, CRX, RNF10, IDH1, ATAD2, SERPINA11, GTF3C1, USP13, MED13, DRD3, DMD, SPTAN1, L3MBTL2, CLASP1, TMEM185A, WDR12, RPS3, ASF1A, PUM2, APOBEC1, RBBP4, CCT6B, PXDN, USP5, TPRX1, HUS1, SOHLH1, MYD88, RPS8, PSMB6, RSPH1, ITSN2, TAF9B, GSX2, DYNLRB1, ARID1A, IRF4, COX4I2, DST, EAF2, CRK, LIMK1, DLL1, PAPSS1, SAFB2, CKAP5, KCNT1, FAM50B, RPA1, RHOT1, IMPDH2, GBP3, ATAD2B, DYNC1LI2, MAPK8IP3, KIF4A, FSD1L, NR5A1, FOXA1, TUBB2B, ABL2, LRBA, FAM50A, POLR2A, ERO1B, RPL27A, CTR9, ZNF34, ABCC3, RNF38, APH1A, PRPF8, SAXO5, ZIC3, RNF103, TOP2A, SLC22A13, GALR3, CWF19L1, NCK2, MACF1, AHCYL1, IKBKE, CAB39, XPO7, ASF1B, CNOT6
